Paper: PMC5101189
Gene lists read by software from the paper's tables and supplementary files (Rummagene). Names were converted to human gene symbols, whatever the organism studied; row order is not kept.

Column: mmc2.xlsx-Sheet1-Unnamed_1; mmc2.xlsx-Sheet1-Unnamed_2
Caption: analyses (Herzog et al., 2012), as summarized in Figures S2D and S2E (see also **Tables S2**)  Table S2. Cross-linking Mass Spectrometry Analysis of the KMN Network, Simplified Table, Related to Figure 6
Genes (11): DSN1, SPC25, PMF1, CENPC, KNL1, NSL1, NDC80, NUF2, MIS12, SPC24, ZWINT
